Paper: PMC11666176
Source: Rummagene, which extracts columns of genes from supplementary tables. Genes are given as human symbols even where the study used another organism, and not in the table's order.

Column: medi-103-e40932.nxml-Table_1-Target
Genes (11): ACE, CASP3, EGFR, ESR1, ICAM1, IGFBP3, ITGB1, MMP1, MMP2, MMP9, PARP1
